Paper: PMC11094098 (part 1 of 3)
Source: Rummagene, which extracts columns of genes from supplementary tables. Genes are given as human symbols even where the study used another organism, and not in the table's order.

Column: 44319_2024_117_MOESM2_ESM.xlsx-full_markers_ndGBM-gene
Genes (1870): NENF SPIRE1 FXYD5 MVB12B RPS2 PTPRC SPAG16 EEIG1 NAMPT CEP290 VEGFA APOL2 TWSG1 TNFSF9 NUCB2 MT-ND1 PLAC8 DNAJB1 SCARF1 POMC RGCC PLAT FSCN1 DDX60L TSC22D2 WDR41 DBI MT3 TSSC4 DDX3X ZC3H6 TEX30 PAFAH1B3 IFITM1 DNAJC11 PPP1R10 TECR LGALS9 TP53INP2 POLR2F HLA-F CD9 EIF5B DSTN ZFYVE16 IFITM2 NRP2 FEM1C BBX OSM KLF9 RASSF2 H2AC8 RUNX3 LIMD2 RNASE2 CHRNE MED11 NFIA NET1 SLC20A2 CD81 MAGED2 ENDOD1 SPATS2L RHBDF2 CALU EGR3 SH3BGRL3 FAM76A COX20 PDIA3 THEM4 MAP3K6 DRG1 PLIN2 ANAPC11 SELENOM CCDC146 PEX13 CNOT2 DACT3 AP1S2 GCH1 ATR STAB1 FNIP2 NOTCH4 EMP2 IRAG2 STK17A RCN3 IER3 DST GALNT6 CFL2 RPS12 TSPYL2 UBE2S EVI2B MYH9 GPNMB CCT2 SLC2A3 SP110 ELF1 HLA-DPB1 ODC1 CD48 CYP51A1 SEMA4D CPD PXMP4 TTBK2 CCDC88A PTPN7 RUNDC1 ZWILCH COXFA4 LDLRAD4 KLHL28 FZR1 ATP5MF SMS MBOAT1 COMMD8 HERC2 SQSTM1 USP16 SP100 SUGP2 TTPAL CEP68 RPS3 FCGR3A SECISBP2L BEX3 JUNB CTSB SAMHD1 RFC2 RPL13 MT-ATP6 RPL10 BTN3A1 GAMT SLC11A1 COX6A1 AASS DUSP2 SAMSN1 ADAM17 KCNAB2 CAPS CYBA ARF4 NIF3L1 CTSZ SELENOK HS1BP3 AKNA MIDN TRIO RRAS FDX1 SLC15A3 ZC3H13 MYEF2 FCGBP H2AJ RB1 ITM2A ETS2 OXNAD1 STK4 SIGLEC9 SYT11 PTGS2 H2AC20 BEST1 FAM20C DAAM1 STAT1 SNRPD2 BHLHE41 AFMID ZNF565 FKBP1A PTTG1 ZBTB20 GMFG AMOTL1 DDX18 APBB1IP GTF2I MTURN EGR1 IKZF1 HLA-DRB1 PDLIM2 PTMS RGS1 RTL8C SIK3 HLA-DMA PSTPIP2 GPR183 CPEB2 TMSB4X MIF FADS3 DNAJA1 CBLB LRRK1 TCF4 EIF4E WWC3 EIF1 ZFP36L2 NFIL3 HSPH1 JADE1 CARHSP1 RPS6 DBF4 FOSB C1QA SNX22 SORT1 TTC3 NLRP3 NUP107 ZNF91 TRADD USP40 CACYBP NUPR1 SELENBP1 NINJ1 RPL12 RCOR1 SEC14L1 TSC22D3 FAS B3GNT2 SIGLEC8 CHMP1B SUN2 PDK4 ENOPH1 GADD45G LPIN1 MFNG COTL1 IKZF2 QKI LAIR1 BRCA1 TRIM22 ADGRE2 POLL ACTB TRMT61B CDKL5 CD93 IFI27L2 NDUFA8 SSR4 CDC14B SERPINE1 MTAP RHOC HMGB2 CD68 DCTN2 NCOR2 BSG IFI27 SWSAP1 AGAP5 GIMAP1 CD63 GPSM3 DMAC1 NKD1 HSPA1B AMD1 GAPDH PLVAP GZMK CDKN1A ARHGAP24 DRC8 MFAP1 HLA-A YBX1 TXNDC5 CASP8 IRF1 GNA13 MPEG1 RNASE1 NCKAP5 PRKAG2 RPL30 SKIL PDE7A KIFBP DENND5A LMO7 PPP1R12B HES6 MILR1 IL7R MMS22L GNLY CYTL1 MX1 RPS18 PRR5 CCL4L2 TNFRSF12A B4GALT1 EZR MAP3K13 CLEC7A GMNN DYNLL1 ERMN ZNF467 ABAT GOLIM4 TUBA1A ENG CD226 JMJD1C PLP2 HSPA5 COPS6 PIK3R1 AP1B1 GLDN RAB32 PDGFB GRN NPIPA1 DPY19L3 DYNC1LI2 PSME2 FABP5 TMEM176A IFNGR1 S100A6 PLD4 DHX34 SLC37A4 LMO4 CFAP20 BCL2L11 INSR DCPS CCL20 ALG12 ABCA7 TREM1 TMED1 C1orf54 LRP8 H4C5 MAP4K4 LONRF3 GLIPR1 DUSP10 ABL2 TCF12 RTL8A TAF7 TGFB1 MAML3 PHF14 ZSCAN16 TMEM41A RASGEF1B HNMT FBXW7 DSCAM GOLGA8A IFIT2 RNF125 FCGR2A PMPCA RASA2 HERC5 CASP4 PREX1 SULF2 MXD1 PHKG1 TPD52 CCSAP CKB PIK3IP1 BHLHE40 FMNL2 CCP110 CDKN1B CYTH4 NUCKS1 CSF1R RPLP1 GAB3 ESF1 KATNA1 S100A1 CDC25B RPL41 CLEC2D SERPINA1 HDAC2 DPY19L1 IFI35 NFKBIA BRAP HSPE1 AKAP9 SOCS1 ABI2 NOP53 STX11 SRGAP2C CBR1 IGF1 SIGLEC10 IL1B DDIT4 RASSF5 ETFBKMT VAMP2 GTF2H5 MTUS1 BCL6 FNBP1 SPCS1 SYT6 AGO2 CCDC112 KMT2C OSTF1 PPP1R3B LAPTM5 PCBD2 YPEL2 FCGRT LTBR SEC31B NCKAP1L SLC1A3 ZFYVE21 WNK1 TMEM88 ZFHX3 MCM3 JPT1 PTPRA ANXA2 HK2 JAG1 CYBB LRRFIP1 SPAG9 UQCRQ EFHC1 MICA SEC61G BNIP3L H2BC21 SGK1 HDGFL3 POLR2I TIMM21 RASGRP3 PLK3 CXADR SLC16A1 SLC16A3 ERBIN TARS3 COX6C SNRNP35 IL32 DYNC1I2 UPP1 C3AR1 NIPAL3 IRAG1 C17orf67 ADORA3 AHCYL1 ANXA1 GABARAPL1 GGCT BTN3A2 LEPR FUS SHMT2 SELENOW CYFIP1 PACS2 PIM1 GIMAP8 ITGB1 NMD3 MS4A7 EMP3 TMSB10 PTPRE PDE3B PIP4K2A SCRN1 DCAF15 SUPT16H YWHAH B3GAT3 OAS1 GCSH S100A13 CDKN2D PTGER4 MGLL DOCK8 MT-ND5 PADI2 CKS1B JUND GUK1 C12orf57 ZNF711 CFD DDR1 TRA2B BCO2 ECSIT LTB TTYH2 KLC4 HLA-DRA VAMP8 CSF2RA SCOC GPSM2 CDKN2A TENT5A XBP1 IL6ST SMCHD1 CLDND1 CLCN4 SRSF7 CTR9 CDKN1C SOX4 RHOB PSMD1 CD4 PLA2G12A ITM2C MRPL37 SLC2A11 FGL2 GSE1 PLTP CENPX PIM2 CHD7 KCNK6 STMN1 ARRDC3 SDC3 TNF FMC1 DPYSL2 HSPA6 ARHGEF9 ARHGEF10 ZNF33B HLA-DPA1 DTNA CX3CR1 ACAP1 ARHGAP6 BTG3 SERPINB1 FAM3C CIP2A SEC11C CALM2 SEMA7A PTGR1 LPP INO80B S100A10 DUSP6 TAGLN PTER NPC2 RAB31 GNB4 HINT1 ARPC1B TNFSF14 SLC48A1 FOS RPS24 ETFB SIGLEC7 PIP5K1B TMC8 OTULINL DENND2D LPGAT1 ATAD2 GPI ITPR1 TNRC6B PRDX1 CEBPD GLUL SOCS6 TBC1D25 ZNF799 RPL21 IDS CSTB CSF3R NUDT14 KLF4 FKBP5 SYNE2 BEX5 KLF2 CD44 ZNF830 EIF2AK2 RGS18 MT-CO1 TOR2A CTSH GPM6B CELF2 MBNL1 CD302 APBA2 RIN2 TSPO SLCO2B1 PDPN VOPP1 DDX5 ERO1A SLC3A2 ADH5 RBM17 RPS19 PPP2CB TRAF5 FADS1 MTX3 POLR1F TPM2 LST1 RNF149 DOCK2 CKS2 HSP90AA1 ISOC1 SAP30L HDLBP ITPKB TLR6 DNAJB6 CREG1 FLVCR1 PLCL1 ANP32E GATAD1 HMGCS1 ALKBH4 GLRX ANXA5 APOC1 SDF2L1 MAD1L1 GIMAP4 PIK3AP1 UACA LDHD PRAM1 SCRG1 PLXND1 SDR42E2 FAM43A RPLP2 MZT2A TRPM3 MS4A6A SLF2 BRD8 TBCEL MLXIPL HMGN2 MAZ SPP1 ADRB2 DYNLL2 RASGRP4 SHISAL2A LOC102724594 CCDC85B HLA-DQB1 CXCL8 LYL1 CPVL FCHO2 CTSS LIMS1 SAT1 PCSK7 EIF2S2 RFC4 ZNF583 PIH1D1 CLIC4 C8orf33 KCNC3 HSPA2 IQGAP1 STOM CD74 ZNF428 PSIP1 NDRG1 CDK16 NR4A3 YME1L1 SLC6A6 TSFM LY86 ANKRD12 RAB13 HPGDS MAPK10 C1QB EPS8 DUSP1 TNK2 KLF6 CDC42EP3 HIVEP2 C1QC PLEK FTH1 GOLGA4 TPM1 PHACTR1 CCDC32 WIPF1 MID1IP1 CITED2 GPM6A CTSC PCNA CCDC18 SUSD3 INHBA LGMN ABHD18 PECAM1 GLCCI1 BRCA2 ZNF398 YEATS4 PKM ZNF217 PTP4A2 OAS3 NKAPL UBIAD1 TPM3 ATP1B3 CYCS RIGI CPOX HACD3 IPCEF1 VEZF1 CCDC127 ZCCHC24 TM6SF1 PELO LGALS3BP NUDT1 CD53 COL18A1 RPL28 DGKE PRDM1 UBAC2 TXNIP MS4A4A C12orf75 TMEM106A RPS14 AREG PLXNA2 PON2 CFDP1 ZC2HC1A RALBP1 PDCD4 PPP2R5C OGFRL1 ATM CIITA EML1 PSMB9 ARL6IP1 PIK3CD STARD4 VCL MYL12A KIF21B TAGLN2 TNRC6C CD320 DHRS3 HNRNPUL1 ATL2 PGK1 STK26 FN3K SEZ6 PTGS1 UCP2 SAMD9L SLA ALAD HIF1A TGFBR2 PYCARD HCK PRP4K TMEM119 KIF3A NFKB1 ARL8A NDRG2 ARHGAP20 DOCK5 TCEAL9 RPL32 LGALS1 DSE EPN2 MAP4K2 HIBCH CD55 DLEU7 GPATCH2L CALM1 PEBP1 ITGB2 ERI3 MCM7 ST6GAL1 IRF9 MT-CO2 TNFSF10 TMEM106B MAFF PTBP2 ADD3 DDX60 PPP1R14B GSN PRDX2 RAB40B IL16 MACF1 ABCG2 EEF1A1 C1orf122 C2 CARD6 PNRC1 RAN BAZ2B CTSL RFFL LITAF CYB5D2 OAS2 PLIN3 TYROBP ARID3A HAVCR2 SMAP2 CXCL16 LMNA DDB2 TMEM60 CBX5 A2M RPS5 NME4 EDN1 ZNF737 B3GAT2 PARVG ALDH7A1 MT2A CLEC5A HACD4 EGR2 ARID5A SCYL3 PHF1 FBXO6 LEPROTL1 LAP3 KNSTRN APOLD1 ITGAM CHPT1 NHLRC3 GBP4 NHERF1 TACC1 PCNX1 SLC31A2 HELB PRKACB LMOD3 TMEM144 SKA2 ZNF37A TBC1D10C CAT MGST2 ARID4B KYNU GNG2 PER1 ME2 RUNX1 AFDN C5AR2 PINK1 JUN PPP1R3E LHFPL2 CPNE3 TMEM154 PSD3 MOV10 LY6E LIPA CMPK2 SHCBP1 LPL BIN2 OLFML3 APOL1 HNRNPA2B1 MMP14 TOB2 LARP7 ANGPT2 CALHM6 PPP1R15A SLFN5 ALCAM USP51 ANKRD11 CD7 RORA CACNA2D4 SLC2A5 SERPING1 OPTN CLIC1 CCL3 HYI NCF2 ATP13A3 TMA16 KRI1 BDP1 PCLO IFITM3 BCAS2 ELOB MRAS LMO2 TUBB TMPO POLR2J3 SPINT2 DYNC1H1 SLC25A37 CCL4 EIF5 CDH13 TUBA1B XPOT ITGA5 EIF4A3 VIM CXCR4 RSRP1 PNP TFEC RNASE6 APOE SRGN GPR34 GALM TESC CTSD DAB2 EIF4EBP1 MNDA FAM107B SEC22C SLC7A1 MTRFR DAPP1 SLTM GPAT3 GK NHP2 CD37 ALOX5AP ZNF347 NUP43 KPNA2 CCDC9B STXBP2 ZNF395 DTWD1 CCR1 P2RY12 ARRB2 PXK GLTP YBX3 FPR1 CYTIP PPIF ARL5B IRAK2 BASP1 VAMP5 GAS7 SRRT MCL1 TUBB2A LYN WSB1 TSPYL4 TSPAN3 RIN3 PNN APOL3 RAMP1 ETS1 WBP4 MARCKS UBA1 MT-ND2 RGS2 TUBB4B TBC1D4 ATF3 KCTD12 SAP30 INSIG2 SERTAD1 CEMIP2 FAM133B LZTS2 ENY2 FUT8 INTS6 JAM2 DCAF10 ADM ITFG2 LCP2 GNAS BRD2 PPOX DUOX1 HTATSF1 ARV1 EPRS1 DENND3 BLVRB PARP8 ASAH1 PDE4A TMEM106C IRF8 HTRA1 PTCH2 PGRMC1 CH25H SAMM50 BEX2 LYAR PAXBP1 RPS4X DCLRE1C SPRY2 CDK2AP1 SCD COQ6 CD82 GIMAP5 TIPE2 IL1A SERPINH1 SPECC1 ARAP2 P4HA1 H2AC25 FILIP1L YAF2 JAM3 RAB11FIP1 MRPS33 ENTPD1 EPSTI1 BMP2K DNAJC18 CDK6 EXOC1 PIGK HARS2 ID2 SATB1 ZBTB16 SRI CCSER2 PIK3CG PSMD14 SC5D GM2A KIF16B CCDC14 LBH TRMT10B BIRC3 HYAL2 IL27RA CPEB4 MXI1 DLG2 CDK4 ARL11 TMIGD3 MZT1 IFI44L AIF1 CD59 CNOT6L STRN KCNQ3 TJP1 VSIG4 EIF4A1 ARHGAP18 PWWP2A LRBA PPP1R37 SPI1 HMGB1 PSMA4 PPDPF BST2 MT-CYB APP CST3 CEP78 KIF9 PIK3R5 B3GNT5 PHF7 TBCE ZFR TCOF1 RPS27A GAS6 MRPL16 HLA-DMB CYSTM1 CCDC144A NCOA1 DNMT1 TCEAL4 TBXAS1 SYNDIG1 NPL FASTK MAN2A1 H4C16 H4C3 GATM SLAIN1 TRIP6 MGAT4A BARD1 CACNA1A YWHAQ RPL36 DEK CHD9 PIGQ ACSF2 ITM2B HMOX1 IFIT3 ZNF620 PPP1CB H2BC15 TMEM63A CCND1 IFTAP SOD2 ZMAT1 HSPB1 MDM2 MFSD1 GYPC TUBA1C ADIPOR2 LACC1 CEP295 MAP7D1 SHPRH H2AC19 MTHFD2 LPCAT2 NICOL1 ACTR2 FTL APC SMC2 CD300A EFHD2 CCND2 TIMP1 RPL13A THEMIS2 MOCS2 PRMT9 STK17B DUSP16 TMEM107 RPL23 GIMAP7 CD151 CHLSN RPL23A KDM5B CARD9 VMP1 SP140 BCAT1 PDK1 ZNF605 LTC4S NLRC5 SLC12A2 N4BP2L2 RGS16 RHOF LILRB3 H3-3A SYAP1 IL12RB1 PHIP H2AZ2 MLKL HCLS1 VSIR CNP NECAP1 S100A11 HLA-E HELLS SAMD9 CPSF6 UNC5B MAP3K8 PARP14 RABGAP1L DNASE2 KDM3A TPT1 DGKD PA2G4 GNGT2 IFI30 TTC39C HERPUD1 SUB1 KLHL6 PIAS3 SAR1B MT1X ACSL4 RPS28 H3-3B STX4 NME1 MIX23 ISG15 NDUFA5 ENPP1 TIPE3 RNF213 PLXDC2 ISG20 TREM2 GFUS BCL2A1 LYZ ALAS1 VGLL4 AMPD3 APOL6 ZFP36 SSPN SERBP1 RAB27A SRGAP2 POLD2 NCOA7 SETDB2 NT5C3A TLR1 IGSF6 SCIN PTK2B NR4A2 MAN2B1 ACY3 RPA3 ATP6V1E2 UQCC6 PMAIP1 TNFAIP3 KANK2 PARP2 S100B LCP1 CCNH IER5 IPO5 PLAUR TUBGCP5 ERAP2 RPS27L PFKFB3 PRR11 RAC2 SCPEP1 QDPR HSP90AB1 ZNF331 KLHL42 CTNNB1 NEDD4L ARHGAP21 HMGXB3 MLLT11 MX2 LRP1 TPM4 RANGAP1 MSI2 ACAT2 KIF1B KIF20B GBP2 CD84 IFI6 AUTS2 MEF2A MBNL2 IL17RA PDIA6 CMKLR1 SHTN1 RPS27 SACS ANKH CDC42SE2 LANCL1 TFRC C1orf162 CAMK2D SPRYD7 AP2B1 ENO1 CDK2AP2 HLA-C ACTG1 BPTF POGLUT1 ANKRD37 SLC26A2 ARHGAP25 CCL5 ARRDC2 CREM ACTN4 FKBP11 BACE1 OTUD1 LSM5 MAT2A SPNS2 RNF19A P4HB MGAT1 ST3GAL6 LSP1 EFNB2 HHEX ERAL1 LAMP2 DNMT3A ENPP4 UQCC2 NR4A1 PSMC5 CCDC69 CDC42SE1 ANKRD36C MBP CD14 CD86 EPB41L2 KBTBD12 KLHDC4 DTYMK RNASE4 DNAJA4 CEP85L KMT2A EPB41L3 CRAMP1 TSC22D4 MT-ND3 TCTN3 BIN1 MT-CO3 SYNGR2 MYL6B CALR ELMO1 PHPT1 BTG2 CD69 DHFR TIMM44 CCL3L1 SLC35D1 LY96 PPP1R3G TRPV2 LDHA HPF1 CD3E OSBPL1A FOLR2 SLC38A2 LTBP3 RCN2 POLR2J B2M NCF1 DSEL CD2 NADSYN1 PLCE1 PUDP APOC2 NDUFS5 TGFBR1 FLT1 INPP5D TCAF1 RPL3 SLFN12 IL2RG ALDH1B1 SRGAP2B MCUB PPIB HLA-B LRP6 TXN DYNLT1 CHST12 GDI1 SPART ARHGDIB GBE1 CMTM7 MANF NBL1 HBEGF FCGR1A FRMD4B IFI27L1 PROX1 HSPD1 GLO1 CBX1 UBB TRIQK ITGAV TMEM176B GCA TLE4 MAFB RPL36AL CDK17 ZEB2 BNC2 MIMS1 MLEC RERE GSTP1 HMGA1 NLRP1 LUC7L3 PRDX6 CARD16 LRRC23 EMB ZEB1 SFI1 RGS10 HAMP ELOVL6 FAM162A CKAP2 RNF122 HPSE DNAJC30 GIMAP2 ABI3 ADAM28 B3GALT6 CANX SORL1 C16orf54 H2AZ1 ATP1B1 PCMTD2 C5AR1 PPM1K TAF1D CNIH4 CD52 CORO1A PEA15 HEXIM1 HSP90B1 ARHGAP22 C3 RNASET2 UBE3B GRK3 FBXO5 FNBP1L TNFRSF25 ENC1 DDIT3 SLC7A5 MIGA2 UGP2 EBI3 RASGRP2 GADD45B RPL26 LIG4 ZNF708 LGALS3 S100A4 EAPP ARHGAP45 DUSP23 HECW2 ULK2 CHCHD7 CARMIL1 HEG1 PIK3R3 COMMD2 FBP1 SLC39A10 PTPN11 MAF HNRNPU RPS15 SLC44A1 TYMP SLC15A4 ZNF600 DLG1 ZNF43 CFAP36 ROGDI PRIM1 EVI2A KDM6B LILRB4 SELENOS ZFAND2A GLT8D1 DDX24 CARF RTN4 ATAD5 POLR2L ZMYND15 LAT2 CTNNA1 RPS15A FER ICAM3 PSAP ATG5 ARHGAP4 TNFAIP8 HNRNPH1 SYTL3 H1-2 PLEKHA1 NBPF20 OLFML2B FDFT1 SPN RANBP1 CRYBB1 CASP1 TSTD1 CPM SAMD4B ARL4A IDH1 SLC4A8 FOXP1 MAGOHB REEP3 ADGRE5 MPHOSPH9 ACSL1 FCER1G TRAF3IP3 LILRB1 ADGRG1 GPRIN3 RPS23 RELL1 PREPL BTG1 ZFP36L1 HIRIP3 HSPA8 CDK19 P2RY6 OLR1 CARD11 MAPK8IP3 PTMA AGPAT4 ADAP2 PRKCH TMEM39B CD40 GPR65 LIPG FRMD4A WBP2NL PPP1R15B TIMM50 CD83 LPAR6 HBS1L ZFAND5 NFKBIZ WAS RASAL3 RUFY3 BET1L ATP6V0E2 SKAP2 P2RY13 CSF2RB PRDX4 TMEM138 TMC6 HLA-DQA1 CHCHD2 NAE1 HSPA1A RHOH NME6 H1-10 ALKBH5 IVNS1ABP THAP2 ACTA2 LDHB ELAVL4 TNFRSF1B YPEL5 BKGD NMB ZSCAN30 CTBS SH2D3C MEF2C MIS18BP1 SERPINF1 SDCBP DDX21 ZKSCAN1 PRKDC SLC15A2 RANBP2 TPI1 IFIT1 IL18 SNX10 MKLN1 CISD1 LRRK2 RBM48 APOBR ATRX HIPK2 SMIM3 MRPL15 RPS6KA5 RILPL2 CLEC2B PTK2 ANKIB1 FYB1 SERINC5 TBCB UBC PSRC1 PELI1 ANKRD44 EIF2B2 TRIB1 TMOD1 YWHAE SELENOP TNFSF13B MYO1F TULP4 STK16 DNAJB9 TOB1 ARHGAP30 APOBEC3G RTN3 RNMT GPCPD1 ITGB3BP HCST LILRB2 YPEL1 SERPINB9 POU2F2 EIF3J CRIP1 NEB CD3G RPL39 CSRP1 SLC35E3 NAV3 QPRT SAC3D1 ARMH1 ARID5B CHI3L1 ELL2 SMC4 RUVBL1 SCARB2 RPS29 CAPG IRS2 CD99 DUT CCDC136 RPL34 MFSD2A CMC1 PABPC1 NDUFB2 ZNF117 EID3 RHNO1 PROCR IER2 SIRT2 NFKBID ARL13B ALOX5 SLC35G2 NASP YWHAZ CEBPB MSR1 RDX SUGT1 MARCHF1 IL13RA1 MT-ND4 PRKX CYB5D1 SVIP ITGAL ITGAX EVL FAM32A CCNL1 POLR3GL ZSCAN29 VCPKMT NKTR UBA7 H2AX ZMAT3 LMAN1 SOD1 PPA1 BATF3 ECHDC3 REV3L GNG7 PPIA XAF1 CHD3 RPGR PLK2 REL PALS1 HGF

Column: 44319_2024_117_MOESM3_ESM.xlsx-full_markers_ndGBM_GAMS-marker_gene
Genes (984): PABPC1 STK4 LGMN MYO1F CD53 RPL23 TM6SF1 ATP5MF LPXN GPRC5C TMSB10 MT-ND1 CTSD P2RY13 HSPA1B IL18 PRDX1 WDR74 HIF1A FGL2 GK CD33 NBPF14 GAS6 ARHGDIB KCTD12 CTSC AP1S2 SPP1 SASH3 NFIA ZNF577 KDM6B TMEM107 FMNL1 OTUD1 RGCC TMSB4X S100A4 ADORA3 FGD2 TUBA1B LITAF SRGAP2B PARVG MEF2C VMP1 SLC2A5 SCIMP SEMA7A CTBS SELENBP1 SCIN RPL10 C5AR2 HLA-DMA MGST2 CTSL ID2 CAPG HMGB1 TNFSF10 IFI35 DRG1 RPS29 TMEM150A BTG1 ACTG1 ARL4A KYNU CREG1 HCST CYBA GRN IFITM3 LSP1 CD84 CD9 SLC7A8 RPS18 MBNL1 TMEM119 MT-CO1 C2 C1orf162 CD86 CYTIP NDRG1 TCF4 CCL4L2 WIPF1 PTCH2 INPP5D SESN1 RILPL2 IFRD1 CDKN1C LMAN1 MT3 TSC22D3 PEBP4 ASAH1 RNASE6 CD68 GAB3 IRAG2 FCGR3A PIAS3 LY86 SLC5A3 SSR4 OLR1 PPIB ACSM5 EGR1 MAP4K2 TMC8 TIMP1 GALNT6 REL YBX1 PADI2 DSE CPEB4 PIH1D1 ZFP36L2 SELENOP SLC1A3 F11R TUBGCP5 PRDM1 ACTB NFATC2 ZSWIM4 DGKE ITGAX CSTB FCGR2A LAT2 HLA-DMB BCL2A1 IER3 VMO1 LMOD3 CNOT6L SHCBP1 ATP8B4 ANXA2 PLBD1 HNRNPU RNF135 RNF149 SLCO2B1 PIP5K1B CD69 ARMH1 HNMT ZDHHC13 LYL1 YWHAZ SLC31A2 PARP14 CTSB FCGBP SOD2 SLC7A7 ANAPC11 PLXNA3 HLA-DRA PGK1 SRSF7 GSTP1 TFEC HLA-A FGD3 GIMAP5 EEF1A1 HAMP BCAT1 CD14 COTL1 HSPA1A INTS6 APOC1 P2RY6 CD40 CXCL16 MCL1 HCK CD55 RPL41 ARL6IP1 CPVL NAV3 PYROXD2 RPL26 KBTBD12 HLA-DQA1 CCL4 ADM BAG3 PDIK1L RPS6 BMP2K ABCA1 NEU1 MT-ATP6 SIGLEC9 IGSF6 ACAP1 ARHGAP25 GPR34 MFSD1 VIM GSTM4 PLTP CYB5D1 MT-ND2 PDK4 FNBP1 OGFRL1 CITED2 MYO1G PLK3 ANOS1 PARG H3-3A BIN1 MIS18BP1 LTA4H TMIGD3 GPR183 TMEM156 UHRF2 FOSB S100A6 CD74 ITPRIPL2 H2AZ1 ZNF791 MYL12A PTMS POU2F2 NCF4 EIF4A1 TMEM106A S100A11 NPC2 VSIG4 VSIR RHOH FERMT3 SLFN12 TPM4 RGS18 OTULINL ADAM28 TLR6 CRYBB1 RPL13A LTBR LST1 EGR2 GLUL TBC1D14 SKIL PLXDC2 IL32 RPL36 TLR5 PLEK TIPE3 ICAM1 C5AR1 POLR2J PNP GCA SELENOK PLCL1 RAB31 BASP1 EBI3 BHLHE41 NMRK1 HLA-DPA1 ARRDC2 CHMP1B EPB41L2 RGS10 MARCHF1 TRIB1 TMEM273 GLDN SNX10 DDX3X MSR1 CELF2 PRKAG2 MT-ND5 AMPD3 HNRNPA2B1 LPCAT2 PECAM1 LAMP2 CSF2RA IFNGR1 CDKN1A ADAP2 LRRK1 LRP1 SIGLEC10 SRGN AMMECR1L LDHA ELOB ALAS1 ETS2 MGAT1 PTMA HPSE FOLR2 PFKFB3 MRPS15 C3AR1 ATF5 PSMA4 STK26 DENND1C ENPP4 DENND3 THEM4 TAGAP SH3BGRL3 GADD45B TUBA1A NINJ1 BRICD5 COX6C ARPC1B DOCK5 LILRB4 TNFRSF11A SPINT2 CCL5 SMAP2 PRAM1 ODAD3 PEBP1 PIK3CG MNDA AZI2 NCF1 RPS2 ATF7IP2 STAC3 SRGAP2C UPP1 LY96 A2M MILR1 TCOF1 WAS ARID3A LRRC25 CDKN2A LILRA2 MIX23 ABHD5 CHRNE GPR160 MT-CO2 ITGB2 KCNMA1 PHACTR1 NUP214 CD82 ARRB2 NBL1 DOCK2 EIF4EBP1 CORO1A BLVRB SIGLEC7 MIMS1 LILRB2 CYBB ANXA1 ABL2 SYT6 TBXAS1 KLHL6 HSPA6 SRD5A3 KCNC3 IPCEF1 PIK3CD LRRFIP1 KLF4 RPS27 PRKCH DNAJB9 PEX13 SELPLG RPL28 RAB13 HLA-E PTPRE DEK GMFG KIF16B PABIR1 CD48 TESC RGS2 CD83 LONRF3 JPT1 SPN STXBP2 MIDEAS SLC40A1 NFKBIZ ARHGAP45 YWHAH FKBP15 RPS3 NR4A3 CD37 TLR2 VAMP8 GBE1 TBCB GUK1 MGAT4A MAFB LAPTM5 CTSH IL12RB1 FCER1G ADGRE2 NR4A2 HLX INSIG1 TRAF3IP3 HINT1 SERPINF1 PTAFR CACNA2D4 SLA PTPRC FAM78A SERPINA1 GPAT3 LCP1 GNLY LRMDA RPS24 UBIAD1 CD2 INSIG2 LIMS1 APOBR TPT1 PIK3R1 CCL3L1 AKNA GPI PILRA RNMT HSP90AA1 PPIA ARHGAP20 TREM1 TNFRSF10D YWHAE FCGRT ABHD3 GPM6B MAF ITGAM EMP3 S100A10 EVL GLA FLI1 RHBDF2 APOL1 JUND DHRS3 MS4A6A AREG PCED1B SLC43A2 KCNMB1 SAMSN1 TPI1 H2AC6 OLFML3 TSPO CEBPB PIK3AP1 CCDC7 CD302 NIF3L1 LIMD2 ADRB2 GIMAP2 DAB2 ST6GAL1 MS4A7 RPL32 POMC ZFAND2A RPS15A HSPA1L PTGER4 CD63 GPRIN3 LGALS9 MIF ELL2 CD93 FAM110A MITF RPLP2 SLC16A3 ZFAND5 HTRA1 MOV10 CD44 ANXA5 LUC7L3 EIF1 GNAS AIF1 GPR82 TNFAIP3 EFHC1 TLR4 GCH1 TMIGD2 CARD9 TYMP MEF2A IL16 MS4A4A RPL3 FOXP1 RPL12 CTSZ INHBA DDX21 ARSD IFIT1 C16orf54 GPR84 ATP1B3 SGK1 GIMAP8 ASPSCR1 CLEC5A PDE3B RNASE2 TGFB1 PDCD4 C1QC ALOX15B LIPA FRMD4A KLF10 GALM APBB1IP IL4R GIMAP4 SLC15A2 N4BP2L2 LAIR1 CD99 HSP90AB1 CARD11 EGR3 EIF4EBP3 DISP1 RPL34 IL7R HPGDS CH25H HK2 ACSL1 ATM RPS23 CYTH4 RNF125 RPS14 B3GNT2 RPS5 PDIA3 MXD1 GIMAP1 PEAK1 RCSD1 SERPINB1 PRRG4 LTC4S RPL13 ZFP36 TREM2 SLC6A6 CLIC1 DNAJB6 HSPE1 CALR PPP2R5C PFKP WSB1 STAB1 OSTF1 LPAR5 PHPT1 MEGF9 CST3 MCM5 AOAH PKM IL17RA MED8 CECR2 BST2 RNASET2 BNIP3L IGF1 SHISAL2A HLA-C EPSTI1 GRAMD1B PLD3 PARP8 H2BC15 CYFIP1 DOCK8 NET1 TNF RPLP1 MLXIPL CMKLR1 NR4A1 CIITA SELENOW HMOX1 MARCKS COXFA4 FAM107B CALHM6 ZNF467 SUSD3 HLA-DQB1 HSPA5 RPS15 LGALS1 PIK3IP1 IVNS1ABP BTG2 RPS19 CD3G LGALS3 GSN SDCBP STARD4 FBP1 H2AC8 NFKB2 RPS28 SLC2A3 IL10RA ST3GAL6 LYZ CD52 CALM1 P2RY12 MAP3K8 CD81 CD3E SUB1 LRRK2 CX3CR1 HHEX GIMAP6 AP3B1 THEMIS2 FCGR1A ARHGAP4 ZNF618 GNGT2 POLR2I CPM CAT SORL1 IQGAP1 P4HB SEC61G ALOX5AP HSP90B1 FAM133B PROCR EVI2B MAN2B1 CEBPA MPEG1 BCO2 PLD4 RPL21 LILRB1 CALM2 IL10 IRAK2 ACTR2 SEC31B CLEC2B POLR2L PPP1R15A EMB LIPG DNAJB1 ZFP36L1 LEPROTL1 H2BC21 TAGLN2 TXNIP CEBPD CCR1 GPR65 SAT1 UBA7 NHLRC3 FPR1 NFKBID NUCKS1 CASP4 CCL20 PIK3R5 CCND1 ARHGAP18 TBX19 SMIM3 SYK RALGPS2 CREM ZEB2 PLPP6 RAN KCNQ3 AXL LCP2 IRF8 NCOR2 SLC25A37 SLC35G2 PPP1R3G TGFBR1 HCLS1 P4HA1 TYROBP GPNMB TMEM176B RASGRP3 COX6A1 ST8SIA4 FYB1 ITGB1 PLIN2 CANX GBP2 IFI30 ARL11 EFHD2 PDGFB H2AC25 RPL23A EIF4E HERPUD1 GCHFR ISG15 NDUFB2 HAVCR2 PNRC1 CCL3 UBB IDH1 TXN CACNA1A ELAVL4 GPSM3 RPL39 C17orf67 SLC29A3 ANG KCNK6 ZFHX3 YPEL5 IRAK3 TIPE2 CXADR MT-CYB LDHB MLKL SERPINB9 AK9 C1QB CSF1R FOS TIFA IER2 FKBP1A SLC2A11 PLAUR MICA RPS27A RPS27L SETDB2 FTH1 ENG TMEM176A TUBB PIGS DSTN IRS2 SMS CXCL8 HLA-DRB1 NAMPT ANKRD44 CSF3R ZNF490 FCHO2 ZMYND15 FXYD5 HMGB2 UCP2 ITM2B SYTL3 GAPDH SIGLEC8 SDR42E2 RPS12 RHOB LILRB3 GLRX TLN2 RNASE4 RGS1 MT2A MT-CO3 HLA-DPB1 PPDPF ABI3 FAM162A IFITM2 JUNB ERO1A TRA2B FTL PPM1N ALPK1 FKBP5 DBI VAV1 STK17B PPP1CB UQCRQ CKB PTGS1 TRIM25 FUCA1 SOD1 LPL DDX5 ARHGAP27 SP140 ANKRD37 H1-2 NFKBIA APOE IL1A MT-ND3 DUSP23 NPL TNFSF13B RASGRP4 NCKAP1L ETS1 TLR1 SPI1 ZNF660 DUSP2 TNFRSF1B MX1 TLR7 NCF2 SLC11A1 STK17A SQSTM1 PRRT3 TIPIN CCNL1 ENTPD1 PSMB9 CHCHD2 TSC22D2 RPL30 HSPH1 CYTL1 DYNLL1 TPM3 FNIP2 OLFML2B C1QA ADAMTSL2 NOP53 ARHGAP24 SAMHD1 ZSCAN29 BSG CD300A PTPN6 NUPR1 MX2 SOCS6 ZNF331 MAFF FAF1 FAM13A PLCG2 GM2A SDF2L1 RASA2 CLEC7A DDIT4 PSAP KLF6 RPL36AL HSPA8 CASP1 STX11 IL1B DSC2 OSM TLR3 MT-ND4 DLEU7 SCPEP1 JUN RPS4X PTER H3-3B AGFG1 ALOX5 RGS16 WBP2NL TRPM2 BIN2 RAB27A EIF4A3 CTSS CXCR4 RB1 CKS1B APOC2 FERRY3 MKNK1 ASPH ACSF2 C3 NDUFS5 CNIH4 CFD ENO1 EVI2A GPCPD1 C9orf72 DUSP1 NRP1 RTTN UGP2 IKZF1

Column: 44319_2024_117_MOESM4_ESM.xlsx-GAMs_cluster_0-size
Genes (137): MLKL GAB3 PPP1R3G HIF1A FAM13A RALGPS2 GPR84 GBP2 EGR3 TMEM106A ACTB PLCG2 RASGRP4 CALM1 CD63 PEAK1 C9orf72 MARCKS CHRNE PIAS3 LONRF3 SOCS6 DBI DYNLL1 KIF16B INHBA LILRB3 CST3 HSP90AB1 SEMA7A SKIL GALNT6 CYTH4 KCNK6 KCNC3 RNASE2 MGAT4A SYT6 ZDHHC13 MAFF DENND1C ABHD5 HK2 HSPE1 ENPP4 IL17RA SLC15A2 MAF BCO2 ABL2 RASGRP3 DNAJB6 TLN2 NFATC2 MAP4K2 MLXIPL HAMP TUBA1B ADGRE2 ZNF660 ICAM1 CACNA2D4 DSC2 ANXA5 GPR65 PARG LRRK1 PIP5K1B LTBR KLF10 ST3GAL6 MX2 C2 NAMPT CCR1 TIPE3 HNRNPA2B1 DLEU7 ZEB2 ANOS1 EGR2 ALAS1 CCND1 CYFIP1 C5AR2 CDKN1C POU2F2 PLTP KCNQ3 ARSD GSTP1 PLXNA3 AK9 THEM4 ARID3A IL1A BHLHE41 NR4A3 DOCK5 TPM3 CELF2 UHRF2 NAV3 AP3B1 PRKAG2 HSPA8 LITAF TRIM25 BMP2K GIMAP8 IL12RB1 TBC1D14 PTPRC LMOD3 TNFRSF10D NBPF14 CECR2 ABHD3 CLEC5A RAB27A CXADR SEC31B CMKLR1 ARHGAP20 AMPD3 WSB1 REL PARP14 NBL1 ELAVL4 RHBDF2 PEBP1 NR4A2 HLA-A SSR4 PIK3CD CACNA1A

Column: 44319_2024_117_MOESM4_ESM.xlsx-GAMs_cluster_0-Unnamed_3
Genes (23): TMEM176B ZSWIM4 MIS18BP1 TUBGCP5 EVI2A ITPRIPL2 PDIK1L ZSCAN29 EPB41L2 SLFN12 CYB5D1 PRRT3 AMMECR1L PLCL1 HLX CCNL1 SLC35G2 TMEM176A PTER TSC22D2 C17orf67 NFKBID FAM110A

Column: 44319_2024_117_MOESM4_ESM.xlsx-GAMs_cluster_0-Unnamed_4
Genes (7): RPS15 RPS29 RPL21 RPS19 RPL36 RPL23A RPS2

Column: 44319_2024_117_MOESM4_ESM.xlsx-GAMs_cluster_0-Unnamed_5
Genes (5): COX6C COX6A1 UQCRQ ATP5MF NDUFS5

Column: 44319_2024_117_MOESM4_ESM.xlsx-GAMs_cluster1-size
Genes (8): HLA-DRB1 HLA-DPB1 HLA-DRA HLA-DMB HLA-DPA1 HLA-DQA1 HLA-DQB1 HLA-DMA

Column: 44319_2024_117_MOESM4_ESM.xlsx-GAMs_cluster1-top_words
Genes (197): CTSC FXYD5 LIMS1 CACNA2D4 IGF1 LY96 NCKAP1L OLFML2B GLRX ARRB2 FKBP5 HMOX1 PARVG CD68 TGFBR1 CYBB ACTR2 FCGR3A MNDA SDCBP LGALS9 CD37 SPP1 MYO1F RNASET2 VAMP8 PABPC1 ALOX5AP GIMAP4 CTSB FOLR2 CTSL CLIC1 MAF MAFB ADAP2 TNFRSF1B BASP1 S100A11 APBB1IP HCLS1 MGAT4A FCGRT MGST2 RNASE2 TBXAS1 FCER1G SAMHD1 ARHGDIB SERPINA1 ARHGAP18 BMP2K TREM2 SLC2A5 COTL1 DSE LYN FCGR1A SLC11A1 PLEK CREG1 CSF2RA UCP2 GLUL HIF1A LGMN ASAH1 LTC4S MEF2C LIPA HAVCR2 SLCO2B1 TPT1 CYFIP1 SGK1 ZFP36 HLA-E RNASE6 HCST CD86 FYB1 DUSP1 BIN1 S100A4 FTL IER3 TYROBP IFI30 CTSZ CDKN1C PSAP GLDN SIGLEC10 CD84 IL18 LAT2 ACSL1 APOC1 FGL2 ITM2B APOC2 GMFG LAPTM5 NINJ1 WAS PLTP CD81 LHFPL2 MAN2B1 CYBA CD302 SERPINB1 MBNL1 CD300A LYZ CPM TGFBR2 HNMT VSIR SELENOP HLA-B CLEC7A TSPO CTSH GLIPR1 RB1 ABI3 GPNMB DAB2 EEF1A1 FCHO2 MS4A4A DNASE2 CPVL GRN CTSD APOE ZFP36L1 PYCARD MS4A7 MGAT1 SAMSN1 IFNGR1 LPCAT2 ST6GAL1 CD14 IFITM2 LILRB4 TPM3 FCGR2A SAP30 CARD9 SPI1 CTSS DDIT4 LST1 CAPG SKAP2 ITGB2 NPL TYMP PDK4 LITAF ATP1B3 GAS6 LY86 SAT1 IL13RA1 MS4A6A FTH1 SCIN RAB31 CEBPD STAB1 CD4 FOS CD74 YWHAH NPC2 CEBPB SERPINF1 SRGN LAIR1 CD53 CD93 TNFSF13B ARPC1B B2M MEF2A SYNGR2 ZEB2 AIF1 AP1B1 MSR1 CSF1R SLC16A3 HAMP

Column: 44319_2024_117_MOESM4_ESM.xlsx-GAMs_cluster1-Unnamed_3
Genes (22): THEMIS2 GPSM3 OGFRL1 OTULINL EVI2A KCTD12 HERPUD1 SMAP2 C1orf162 EVI2B CALHM6 IGSF6 FCGBP MFSD1 TM6SF1 TMEM176B SLA PLXDC2 SCPEP1 EPB41L2 RNF149 EPB41L3

Column: 44319_2024_117_MOESM4_ESM.xlsx-GAMs_cluster1-Unnamed_4
Genes (25): GPR65 CXCL16 CCL4 CFD GPR34 CCL3 C1QC CCL4L2 RGS2 C3 VSIG4 C1QA C3AR1 A2M C5AR1 ADORA3 C1QB LPAR6 GPR183 GNB4 RGS1 RGS10 FPR1 TMIGD3 P2RY13

Column: 44319_2024_117_MOESM4_ESM.xlsx-GAMs_cluster1-Unnamed_5
Genes (19): RPS4X RPL26 RPL12 RPS12 RPS24 RPS6 RPS2 RPL23 RPL39 RPS3 RPL13 RPLP1 RPL28 RPL21 RPL3 RPS14 RPL34 RPL10 RPS23

Column: 44319_2024_117_MOESM4_ESM.xlsx-GAMs_cluster2-size
Genes (6): PIH1D1 FCHO2 SLC5A3 FCGBP HSPA6 TMEM150A

Column: 44319_2024_117_MOESM4_ESM.xlsx-GAMs_cluster2-Unnamed_3
Genes (11): GLA GADD45B PLTP ADGRE2 CDKN1C MOV10 ARHGAP20 SETDB2 KYNU POMC MXD1

Column: 44319_2024_117_MOESM4_ESM.xlsx-GAMs_cluster3-cluster
Genes (74): GRN GLUL P2RY12 FTL CD302 ZMYND15 CD68 SELENOP AIF1 CD14 CTSD CTSL FCGRT TSPO JUND S100A11 CTSC NPC2 LYZ ST6GAL1 YWHAH TGFBR1 IER3 FGL2 CD74 RGS2 POLR2L CTSZ C1orf162 TPT1 APOC1 TIPE2 CPVL CD44 APOE NR4A2 HNMT ATP1B3 S100A4 SLC16A3 FCER1G PSAP GPR183 MS4A6A P2RY13 HMOX1 LAPTM5 STAB1 CD81 HIF1A RAB31 ZFAND5 CTSS HAMP HERPUD1 MFSD1 LST1 AREG TMSB10 IFITM2 ZFP36L1 CALR DAB2 GLDN TYMP MBNL1 CTSB CREG1 RB1 RNF149 FXYD5 VAMP8 MAF SGK1

Column: 44319_2024_117_MOESM4_ESM.xlsx-GAMs_cluster3-top_words
Genes (10): ARHGDIB ACTB ACTR2 ARPC1B ARHGAP18 FCGR3A FCGR2A IQGAP1 CYBA TPM3

Column: 44319_2024_117_MOESM4_ESM.xlsx-GAMs_cluster3-Unnamed_4
Genes (6): RPL23 RPL28 RPS12 RPS18 RPL32 RPS28

Column: 44319_2024_117_MOESM4_ESM.xlsx-GAMs_cluster3-Unnamed_5; 44319_2024_117_MOESM4_ESM.xlsx-GAMs_cluster19-Unnamed_4
Genes (5): HLA-DMA HLA-DRB1 HLA-DPA1 HLA-DPB1 HLA-DRA

Column: 44319_2024_117_MOESM4_ESM.xlsx-GAMs_cluster4-top_words
Genes (80): DBI WBP2NL ELL2 CD81 SORL1 TSC22D3 FRMD4A WSB1 SLC11A1 EGR1 NR4A1 SPP1 TNFAIP3 TMSB4X VMP1 SGK1 BCL2A1 GADD45B CEBPD FCGRT NINJ1 JUND DUSP1 LITAF GSN JUNB DUSP2 CDKN1A BTG2 LIMS1 ETS2 KDM6B A2M RNASET2 RHBDF2 TRIB1 SERPINB9 ST6GAL1 CREG1 PLK3 BIN1 GPAT3 TMIGD3 CPM IL1B CD83 HLA-E ABL2 SAMSN1 ZMYND15 EGR3 BHLHE41 ID2 PLAUR DNAJB6 RILPL2 POU2F2 KLF6 SKIL CEBPB MCL1 PADI2 OTUD1 CYFIP1 REL OLR1 PDGFB LGMN GLDN SLC1A3 ASAH1 FOSB PPP1R15A C3 IRS2 SELENOK RHOB BASP1 TGFBR1 SRGAP2B

Column: 44319_2024_117_MOESM4_ESM.xlsx-GAMs_cluster4-Unnamed_4
Genes (8): DDX5 ZFP36 PABPC1 TRA2B PNRC1 CELF2 EIF4E HNRNPU

Column: 44319_2024_117_MOESM4_ESM.xlsx-GAMs_cluster4-Unnamed_5
Genes (7): MIS18BP1 FAM133B PLXDC2 SMAP2 CCNL1 IER2 EPB41L2

Column: 44319_2024_117_MOESM4_ESM.xlsx-GAMs_cluster5-top_words
Genes (11): APOC2 ITM2B DDX5 RNASET2 SERPINF1 SYT6 SLC1A3 TMEM107 BHLHE41 IFNGR1 PADI2

Column: 44319_2024_117_MOESM4_ESM.xlsx-GAMs_cluster6-size
Genes (12): APOC1 SELENOP KCNMA1 RGS2 NPC2 CPM TBX19 MS4A6A WBP2NL GPAT3 CD74 APOE

Column: 44319_2024_117_MOESM4_ESM.xlsx-GAMs_cluster7-size
Genes (12): LPL PIH1D1 ID2 INHBA RNASET2 BIN1 GADD45B KLF6 JUNB SPP1 JUN IER2

Column: 44319_2024_117_MOESM4_ESM.xlsx-GAMs_cluster9-size
Genes (29): GPSM3 TMEM176B ZSWIM4 SDR42E2 PRRG4 GPRIN3 TMIGD2 SLFN12 GPR84 C16orf54 TIPE2 TMEM156 IPCEF1 PLXDC2 SHISAL2A VMO1 PTER LRRC25 BIN2 DLEU7 SIGLEC9 PPM1N THEMIS2 NFKBID OTULINL TM6SF1 SERPINF1 SUSD3 CD33

Column: 44319_2024_117_MOESM4_ESM.xlsx-GAMs_cluster9-top_words
Genes (193): STX11 ACSM5 IL1A LAT2 MS4A6A SLC15A2 CYTL1 PIK3IP1 ZNF467 HLA-DPA1 DISP1 PTGS1 DSC2 FERMT3 PTPN6 PARVG IL18 SELPLG LPXN STXBP2 VAV1 SLCO2B1 CD86 LILRB2 SERPINB9 PECAM1 LDHB PIK3R5 PILRA MILR1 SLC7A8 GIMAP2 SETDB2 TYROBP LILRA2 ZNF490 FCER1G IL12RB1 KLHL6 EMB TRPM2 OLR1 KCNMB1 PIP5K1B SCIN TMEM119 KCNQ3 RNASE2 IKZF1 CACNA2D4 ABI3 FCGR3A CLEC7A IL16 IRF8 NAV3 SLC2A5 TGFBR1 TNFSF10 IL10RA BSG MLXIPL NPL MNDA NUP214 TNF PRKAG2 IGF1 SOD1 ALOX5 ENTPD1 PROCR OLFML3 SPI1 LILRB1 CSF1R CD9 TRAF3IP3 PHPT1 APBB1IP CARD11 CEBPA DENND3 AXL CARD9 BMP2K HAMP MX2 TBCB GALM ITGB2 RNF135 RPS27L CD84 POLR2J HLA-DMB RPS15 PDGFB PRKCH SLC7A7 CD37 SYK PEBP4 TMC8 FOLR2 TFEC CD83 GSTM4 GAPDH LGALS9 GPAT3 GIMAP8 GAS6 NR4A3 CPVL POU2F2 INPP5D RNASE6 TREM2 SIGLEC8 KCNC3 CYTH4 IL10 LAIR1 AOAH ADAMTSL2 LTC4S EBI3 GIMAP6 CHCHD2 LCP2 OSM RTTN MKNK1 SPN TMEM106A CASP1 PRAM1 HCK MLKL CD53 CRYBB1 SLC29A3 LST1 TNFRSF11A RNF125 PIK3CG APOBR LYL1 ANOS1 LPCAT2 HPSE COXFA4 HPGDS HLA-DMA GIMAP4 SLC11A1 TIPE3 ALOX15B HCST STAC3 PLD4 ZNF618 HLA-DPB1 SASH3 F11R ATP8B4 HLA-DQB1 GIMAP1 CTSH CD300A FBP1 HHEX TBXAS1 LRRK1 KCNK6 POLR2I GIMAP5 IL4R ST8SIA4 LILRB3 SPINT2 FLI1 RILPL2 SESN1 PLBD1 RCSD1 CIITA TNFSF13B COX6C TPI1 HINT1 HSPA1L

Column: 44319_2024_117_MOESM4_ESM.xlsx-GAMs_cluster9-Unnamed_3
Genes (20): ARHGDIB ARHGAP45 ARHGAP4 WAS DOCK8 EPSTI1 CYBA NCF4 FGD3 ARHGAP24 ARHGAP25 FMNL1 FGD2 RHOH DOCK2 ARHGAP20 NCKAP1L TAGAP ARHGAP18 ARHGAP27
